Paper: PMC12558191
Gene lists read by software from the paper's tables and supplementary files (Rummagene). Names were converted to human gene symbols, whatever the organism studied; row order is not kept.

Column: medi-104-e45306-s001.xlsx-Sheet3-Gene_Symbol
Genes (878): XDH FN3KRP RNF10 PDGFD MAPK6 ZSWIM8 YWHAZ ZC3H3 STAT5A GTF2H3 SDHAF1 TPSB2 ZFAND5 YY1 ITGB1BP2 CLPB ZNF395 SMARCD3 SPINK4 DNAJA1 SMAD3 AUNIP NUP85 DAPP1 QDPR U2SURP C1S SLCO5A1 RNF113A INSL3 EPHA4 VEGFB WDR45 EOLA1 MKRN2 ATXN7 HSD11B1 ATP8A2 RIOK2 FXYD1 CCDC69 SMPDL3B MTA1 ANP32B ARF5 BDH2 ADAP1 CLCF1 HMOX2 ROCK1 DHODH ALG3 MTMR14 MAPKAPK3 TLN1 NDUFB5 NDUFS3 PCDH9 MYL6B SIRT4 CSNK1D GABBR2 PICALM RNF123 CORT MCM3 GJA3 COX10 BEST1 CACNA1S PPP1R8 TRIM38 APOO ALAS1 INTS6 STYXL1 YY1AP1 SEMA5A GBE1 CBR1 REEP1 MBD4 TRIB1 SDCBP SNRNP70 SH3BP5 ZBTB20 VTI1B KHDC4 RBM28 HDHD5 LTA SSPN CMC2 USP47 APEH TECPR2 INSR BRD3 LPP CRTC1 BDH1 CCDC28B RNH1 TCF25 NDUFS6 RFTN1 OSBPL2 USP11 OXA1L CERT1 STX2 UTP3 TREML2 PFKFB1 HIF1A GATAD2A ZIC1 NDUFB8 KDM5A CCNG2 ZSCAN18 IRS1 ZDHHC24 MRPS16 ERCC1 MAF NOP16 POGZ NDUFAF4 HGFAC FASTKD1 C3orf18 HOXB2 NTRK3 CBX5 NUP98 COG2 AIMP2 SOAT2 C1orf216 PDHA1 HPRT1 KCNH2 TP63 FBLN2 MFAP5 IMPA2 RBFOX2 IFITM1 DPF2 BIN2 LRRC23 PTPRJ DDX17 EFNA1 ATRAID CPNE1 DDIT4 TTC28 RAB14 TGFB1I1 UBFD1 KRAS ARID1A EIF2D RNF144A SLIT2 ARHGAP32 C1QB BZW2 ATXN2 SLC25A16 C1R RYK CYP27A1 SNW1 DNAAF5 TEX264 USE1 RUBCN PLCXD1 POMC RALY RBBP4 FZD1 FAM222B OBSL1 SRSF8 KLHL24 TMEM97 KRR1 SMARCA2 PTGES2 PRDM1 TKTL1 RAB11FIP3 SOD1 SPEN MMUT RAPGEF2 IFRD2 SEC16A MEIS1 SUZ12 FHL2 MLEC RAB40B ING3 ATXN7L3B MCCC1 CKAP4 UCHL3 ADAMTSL4 SFRP4 TPR LILRB3 CPTP KLF10 TMEM11 IKZF1 CCNL1 AARS1 IGFBP2 DTNB CXCR5 CHAD CDKN1A GSTK1 CHCHD3 AGRN LONP1 RUFY3 NECAB3 HBP1 SOCS3 ARF6 GPATCH8 CLCA1 PAN2 SRSF3 MPC1 TBCB PAXBP1 TMX2 RPE ZNF274 CGGBP1 ABLIM1 MAP1B STEAP3 FAM171A1 UQCC1 RPAP2 LRRC8D ZMYND11 DAAM2 DOK3 CDH11 CHAC1 AFDN NKTR DLK1 CASR YKT6 YTHDC1 NDRG4 PMEPA1 SORBS1 EIF4EBP1 PJA2 ENO1 AVIL BMP6 VPS13D PREPL NECAP1 FBP2 GNS POLR3K ERBB4 PNPLA4 MICAL3 RBM8A CPNE7 ACTN4 ZNF611 PANK3 TMA7 SART3 AK2 JUN AKAP13 IBSP THOC2 FBXO21 AREL1 STK25 ABHD2 IRF7 FEN1 HMGXB4 CLTA NUP50 S1PR4 AFG3L2 HTATIP2 MAN2C1 MYOM2 USP1 NDUFA6 SORT1 RASA3 CYB5R3 ZBED1 THOC1 CATSPERZ PPM1A ESR2 SERPINA5 GBX1 RAP1B MAGED1 AMOTL2 STX5 ZNF587 GADD45G STEAP1B NPIPA1 ATRN NFKBIA TRPM8 ZNF787 CHIC2 GRIK2 LYPLA1 KDM6B ASAP3 DCN MON2 DDX24 BLOC1S1 U2AF1 RYR3 ENTPD4 TMEM147 GCLC LCP1 DTX3 ECD EIF3G CCRL2 ACSL6 TM6SF2 CCND1 FAM53C TUBA1A PDLIM2 ALPK1 GUSB OPN3 LOXL2 TTI1 H1-0 SEC31A NSL1 TRIM28 TOP2B SLC16A2 FGFR1 PTOV1 COA7 LRRC40 TUBA8 DERL1 NAV3 CD163 RNFT2 ADORA2B CLSTN1 IER5 SIKE1 MFGE8 SFPQ ARFGAP2 ALS2CL PPP1R2C TACO1 UNC119 LTBP2 KCNK3 TMF1 SOBP POLD2 PRRC2B SAMM50 ECSIT CYRIA EYA1 UCP3 GUCA2A RXRB MYOC LRRC8B SEMA6A INSL4 NEMF UPF1 PGBD5 CCL21 H1-10 ADRB2 PRP4K SLC38A1 PSIP1 SIRT5 FAF1 KLHL21 ARL6IP5 QRSL1 PEX1 AHNAK NXN RRM1 DEXI PTMA UGCG LPIN1 PRSS53 TPBG EXOSC7 DNAJB4 RTF1 PSMB5 GRAP2 CFAP298 MPHOSPH10 FGF6 WBP11 MRPL4 PSMB9 CEP350 COX20 SFMBT1 LDAF1 ADAR ZNF160 CAPN1 DMPK CYP2J2 PHACTR4 FAM162A IDH3A B4GALT3 CAMTA2 RGS14 AGTPBP1 FAM50B IPO5 MYOD1 MRPL12 HGS CEP57 TOR1AIP2 BRD2 ZNF93 POMP ESRRA TMEM260 TM9SF3 HNRNPUL1 FOXO1 CKMT2 CD55 RASL12 H2BC5 TBC1D12 DLAT TUBG1 KLKB1 TNFAIP2 PPDPF EIF2B2 GOT2 S1PR2 LRRFIP1 C14orf132 LGMN SRPK3 PRPH2 CYBB ARMCX6 RBPJ USB1 MPDZ PHB1 TACC2 EIF1AX SUCLG1 ZFP36 GOLGA8A NISCH NARS1 FAM193A POPDC3 RXRG HECTD4 SERPINB9 ST6GALNAC2 WTAP ARL1 POLA1 SLC12A2 KLF9 KAT2A PLIN2 MTIF2 HSD17B7 SNAP23 STAMBP GCC2 LHPP NDUFA9 LOXL1 NME3 MRPS33 NT5C2 VAMP3 GOLGA8N ABLIM3 AGPAT1 IER3 HDDC2 SLC25A12 MZT2B PRPF8 MTRF1L WWP1 GLOD4 DNAJA3 NACA SENP3 ALDH9A1 DICER1 RYBP PFKP MRPS12 OSBPL7 STIMATE CASP2 KDM7A PPFIA4 MAPK1IP1L ATXN7L1 FSTL1 HNRNPA1 UBL4A CTNNBIP1 PSG5 ZCCHC8 DPT TMEM158 EMP2 EGR4 RNF44 HDAC4 PHYH FARP1 NUP133 PLEKHF1 TINF2 LGR5 NIPAL3 CCN2 RFXANK RBM15 EI24 ANGPT1 EWSR1 SRSF11 CACNG1 TJAP1 MTCH2 CEBPD FRAT2 CIAPIN1 PSMD8 DNMT3A XBP1 ECHDC2 USP48 NTAQ1 PRR11 PKP2 EPOR SMPD1 CRY2 ACOX1 PCNT COA4 GBP2 NRF1 TSC22D1 NFIL3 JUND AQP2 VPS13A TOP1 SUMO4 CELF2 FANCE DDX42 BBX TGS1 NFAT5 ERBB2 SORL1 CD14 TZMP1 MGRN1 DEF6 PDGFC ZNF32 COLGALT2 DECR1 DOCK5 SPR PER3 DUT GLG1 GARRE1 TIPARP ATP5MC1 CCDC28A PPIF MRPL15 KIAA0232 NDUFA8 PACSIN3 LYVE1 ZC3H15 IP6K2 PLP2 IFNGR2 RTN3 ZNF253 TBC1D1 CCDC90B CEPT1 KAZN RAB3GAP1 C2CD5 TRIM32 KHDRBS1 PNRC2 ATP1B1 SSB ASS1 FBXW7 MUC5B DECR2 BCKDK PSMG1 DBI GMEB1 NBPF1 LRRC47 BRD8 RBFOX1 CTNNA3 TOB2 FRMPD1 SDC2 AKAP12 ALMS1 MBNL1 XCL1 FNDC3A COA1 POLR1B DYRK1B HMGN2 NES KDM5D SGPL1 SRSF5 KIDINS220 KCNQ1 ATG7 GMFB LMO4 RRAGD MBP CHST3 FOXO3 AKR7A2 H2AC14 KCNN3 RABGAP1 SRSF6 FXR1 TIMP1 HMGCL COQ10B MAGED2 MYH8 GULP1 KLF11 APBA1 TPPP3 IGFBP6 DUSP6 NDUFB6 PCM1 COL4A3 RAB11FIP5 ARMH3 CLK4 TMT1A VCAN SLC16A1 KHSRP PMP22 ZNF292 PCMT1 CA3 HTRA1 IPO9 PHKB ABCC5 HCCS TSPYL2 CISD1 ACACB METTL9 SZRD1 HMOX1 CHD1L HSDL2 GPM6B MACF1 LUC7L3 HNRNPA3 RIC8B MLF1 MYOZ2 UBXN4 CTSK FAM174B PRKAG1 DERL2 EFCC1 RIPOR2 SIVA1 MRPL34 ETS2 SH3BGR RNASE1 GPD1 NUMA1 NCAM1 IVNS1ABP FBXO40 TRAF3IP2 NOLC1 HIGD1B TFF3 CD99 TRIM25 IRS2 MAT2A MAP6D1 EMP3 WASHC4 MSL3 RRAGC POSTN USP9X CPED1 CPSF7 HLA-DQB1 FBN1 PTBP1 FCGR2C CDK18 PRR13 SNTB2 CACNA1I CYC1 TPM4 BAZ1B MAPRE2 CORO1C CENPT GIMAP4 UBR4 ITIH5 CFLAR AIFM1 OXCT1 BAG6 CUBN EIF3B RBM22 PGAM2 KIF1A CHCHD7 PRKACB GYPC FLNB TIPRL METTL22 ATOX1 PAK2 PARVB GRSF1 RAMP1 SAFB ARHGAP10 ALDH6A1 AP3S1 SDC4 JAM2 POLDIP3 PHKA1 MARCKS ATP1A2 CDKN1C CYCS SNRNP25 GAS2L1 ZER1 MYOM1 ATG2A UBAP2 GOLPH3L GLUL INPP5B WDR12 HOXC10 RTF2 PHIP PXDC1 ZNF721 UPF2 SDR39U1 COMMD8 SCRIB HMGN1 CUL4B UIMC1 SERPING1 LAMP1 GOLGB1 CLCN4 TCF4 IFT122 PER2 SPATA2 ADPGK SLC7A6 KPNA4 MRPL48 MXRA7 ATP5PB PSMF1 TRIM23 UBXN7 IMMT NUDC GAPVD1 GNRH2 C1QA MORC2 AMHR2 TRMT112 ARHGAP1 RPS6KA5
